Paper: PMC8327752 (part 1 of 2)
Source: Rummagene, which extracts columns of genes from supplementary tables. Genes are given as human symbols even where the study used another organism, and not in the table's order.

Column: Table_1.XLSX-Supplementary_table_6-fromNode
Caption: them, 265 interacted with and co-expressed 2.33 neighboring nodes on average (Figure 3C and **Supplementary Table 9**)  Human PPI network  Click here for additional data file
Genes (1249): ABCB10, ABCC4, ABHD3, ABLIM3, ACACA, ACAD10, ACBD3, ACP1, ACP2, ACSF2, ACSM2A, ACTG1, ACTL6A, ACTR10, ACTR6, ADAM10, ADAP1, ADAR, ADGRL4, ADIRF, ADNP, ADRB2, ADSL, ADSS2, AFF4, AFG2B, AFG3L2, AGPAT5, AGR2, AHCTF1, AHCY, AIP, AKIRIN1, ALDOA, ALYREF, AMT, ANGPTL4, ANKMY2, ANKRD33, ANLN, ANO6, AOC3, AP3B1, AP3D1, AP3M1, AP3S1, APEX1, APIP, APP, APPL2, ARAP1, ARF1, ARHGDIA, ARIH1, ARL2BP, ARL6IP4, ARL8B, ARMC10, ARPC1A, ARPC1B, ARPC3, ARPC4, ARRB1, ARV1, ASF1A, ASH2L, ASL, ASPM, ASXL2, ATAD3A, ATF5, ATF6, ATG2A, ATG9A, ATL2, ATOH8, ATP2C1, ATP5F1C, ATP5PB, ATP6AP2, ATP6V1A, ATRN, AURKA, AURKB, AVPI1, B3GALT6, B4GALT1, BAIAP2L1, BARD1, BBX, BCAT1, BCCIP, BCKDK, BCL2L12, BID, BLCAP, BLOC1S4, BMI1, BOLA3, BPNT1, BPNT2, BRIX1, BRPF3, BSDC1, BST2, BTBD1, BTBD3, BTF3, BTF3L4, BUB1, BUB3, BZW2, C10orf88, C11orf24, C12orf57, C17orf58, C19orf53, C1QBP, C1orf115, C1orf50, C2orf42, C4BPA, C5orf24, C6orf89, C7orf25, C9, CAB39, CANT1, CAP2, CAPRIN1, CARS1, CASK, CAV1, CBX1, CBX3, CBX4, CCDC117, CCDC12, CCDC167, CCDC34, CCNA2, CCNB1, CCNB2, CCNC, CCND1, CCNF, CCT2, CCT3, CCT6A, CCT8, CCZ1B, CD2AP, CD46, CD58, CD63, CD9, CDC123, CDC20, CDC23, CDC42SE1, CDC42SE2, CDC45, CDC50A, CDC5L, CDC7, CDCA3, CDCA5, CDH13, CDHR2, CDK14, CDK4, CDK9, CDKN3, CDV3, CENPA, CENPF, CENPN, CENPW, CEP350, CEP55, CERS4, CES4A, CFHR4, CHAF1B, CHAMP1, CHD9, CHEK2, CHMP1A, CHMP1B, CHMP2A, CHMP2B, CHPF, CISH, CKAP2L, CKLF, CKS1B, CKS2, CLASP2, CLDN1, CLEC3B, CLIC1, CLN3, CLTA, CMTR2, CNIH1, CNNM3, CNOT2, CNOT6, CNOT7, CNPPD1, CNPY3, CNST, COA6, COMMD1, COMMD10, COMMD2, COMT, COMTD1, COP1, COPA, COPB2, COPE, COX20, CPNE3, CPOX, CPQ, CREBRF, CREBZF, CRIM1, CRK, CRY2, CS, CSE1L, CSNK2A1, CSRNP1, CSTF2, CTDSP2, CTSC, CTSV, CTSZ, CWF19L1, CXCL2, CYB5R3, CYGB, CYP27A1, CYP3A5, DAP3, DARS2, DCAF5, DCAF7, DCAKD, DCBLD1, DCUN1D3, DDOST, DDX1, DDX21, DDX28, DDX46, DDX60, DEK, DEPDC1B, DERL1, DESI2, DHDH, DHFR, DHX15, DHX29, DIAPH1, DLAT, DLD, DLGAP5, DLST, DMAC2, DNAJA2, DNAJB11, DNAJB6, DNAJC17, DNAJC9, DNM1L, DOK4, DONSON, DPM1, DPY19L4, DR1, DSN1, DSTN, DTL, DTX1, DUS2, DUSP12, DUT, DVL3, DYM, DYNC1I2, DYNLL1, DYRK1A, E2F2, E2F5, ECT2, EDRF1, EEF1A1, EEF1B2, EEF1D, EEF1G, EFNB2, EFR3A, EFTUD2, EGLN1, EID2, EIF1, EIF2S1, EIF2S3, EIF3CL, EIF3F, EIF3H, EIF3L, EIF3M, EIF4A3, EIF4G2, EIF4H, ELF1, ELMO3, ELOVL5, ELP3, ENKD1, ENO1, ENOPH1, ENPP2, ENPP4, ENSA, ENY2, EP300, EPOP, EPRS1, ERF, ERH, ERICH5, ERLEC1, ERO1B, ESM1, ETV6, EXOSC1, EXOSC6, F12, F5, F7, FAAP20, FABP1, FADD, FADS1, FAF2, FAM107B, FAM111A, FAM114A1, FAM168B, FAM216A, FAM217B, FAM222A, FAM32A, FAM3A, FAM3C, FAM89B, FANCE, FANCG, FANCI, FBXO31, FBXW5, FCSK, FEN1, FERMT2, FIRRM, FKBP1A, FMO5, FNTA, FOXD2, FOXM1, FOXRED1, FRAT2, FRG1, FRK, FSAF1, FTH1, FUBP3, FXR1, G3BP2, G6PD, GAA, GABARAPL1, GAPDH, GAS2L3, GASK1B, GATAD2B, GBA1, GCC1, GCNT3, GFOD2, GFPT1, GFRA2, GGCT, GGH, GINS2, GINS4, GJA1, GJB1, GLMP, GLRX3, GM2A, GMCL1, GMFB, GMPS, GNA13, GNG10, GNG12, GNL1, GNL3, GNPAT, GNPTG, GOLIM4, GOLM2, GOLPH3, GOLPH3L, GOLT1B, GPAA1, GPBP1, GPHRA, GPHRB, GPNMB, GPSM2, GRAMD4, GSKIP, GYG2, H2AC19, H2AC6, H2AZ1, H2BC5, H3-3A, H4C3, HACD3, HADHA, HADHB, HDAC6, HDHD2, HEATR1, HECTD3, HHEX, HIF1A, HILPDA, HIVEP2, HJURP, HJV, HK3, HLTF, HMBS, HMGB2, HMGN1, HMGN4, HMMR, HNF4G, HNRNPA0, HNRNPA2B1, HNRNPA3, HNRNPAB, HNRNPH1, HNRNPH2, HNRNPK, HNRNPM, HNRNPR, HOOK1, HPRT1, HSBP1, HSP90AA1, HSPA14, HSPD1, HSPE1, IARS2, IDI1, IER2, IFIT3, IFT20, IFT74, IGBP1, IGF2BP3, IGFBP4, IK, IL1R2, ILF2, INTS2, IPO13, IPO5, IPO9, IREB2, IRF2BP2, IRF2BPL, ISCA1, ITGAV, ITGB1, ITGB1BP1, ITM2B, ITPKA, IVNS1ABP, JAK1, JDP2, JKAMP, JMJD1C, JPT1, JTB, JUND, KANK2, KATNA1, KCTD3, KDELR2, KDELR3, KHDRBS1, KIAA0232, KIDINS220, KIF11, KIF13B, KIF15, KIF1B, KIF20A, KIF20B, KIF3B, KIFC1, KLB, KLHDC4, KLHL12, KLHL20, KLHL21, KLHL36, KNTC1, KPNA2, KPNA3, KPNB1, L2HGDH, LACTB, LAMB2, LAMP2, LAMTOR2, LANCL1, LAPTM4B, LBR, LECT2, LEO1, LETMD1, LGR4, LITAF, LLPH, LMF2, LMNB2, LMNTD2, LPGAT1, LRATD2, LRP11, LRP3, LRP5, LRRC42, LRRC57, LSM12, LSM2, LTAP1, LYPLA1, LYPLAL1, LYSET, LYSMD2, MACROH2A1, MAD2L1BP, MAEA, MAL2, MAN1B1, MANBAL, MAP3K20, MAPK1IP1L, MAPK6, MAPRE3, MAT2B, MATR3, MBD3, MCM2, MCM3, MCM4, MCM5, MCM6, MCOLN1, MCRIP2, MCTS1, ME2, MED16, MED30, MELK, MEP1A, METAP1, METTL3, MEX3C, MFF, MFN2, MGAT1, MGAT2, MGAT4B, MGLL, MGME1, MICB, MIF, MIF4GD, MITD1, MKRN2, MLH1, MLLT10, MMAA, MORF4L1, MORF4L2, MPC2, MRPL18, MRPL2, MRPL24, MRPL45, MRPL50, MRPL9, MRPS10, MRPS2, MRPS21, MRPS23, MRPS27, MRPS35, MSH6, MSL3, MTCH1, MTDH, MTMR7, MTREX, MXD3, MYL5, MYL6B, MYLIP, MYO5C, MYO6, MZT1, NAA50, NABP2, NACA, NADK, NAGLU, NAMPT, NAV2, NAXE, NCAPD2, NCAPG, NCKAP1, NCKAP5L, NCSTN, NDC80, NDRG1, NDUFA13, NDUFA5, NDUFB10, NDUFB5, NEB, NECAB2, NECTIN2, NEK2, NEK6, NFE2L1, NFE2L2, NFKBIA, NFU1, NGRN, NIF3L1, NIFK, NME1, NME1-NME2, NOA1, NOCT, NOL11, NOL7, NOLC1, NOMO1, NOMO3, NOP14, NPTN, NRAS, NRCAM, NRP1, NSA2, NSUN6, NT5C3A, NT5DC2, NUP107, NUP133, NUP153, NUP160, NUP205, NUP37, NUP42, NUP54, NUP85, NUP93, NUSAP1, ODC1, OGT, OIP5, ONECUT1, OPN3, ORC3, ORMDL3, OSBPL9, OSGIN2, OTUD6B, OXA1L, OXER1, P4HA2, PABIR2, PABPC4, PACSIN1, PACSIN3, PAF1, PANK2, PAPSS1, PAQR4, PARP1, PAXIP1, PBK, PC, PCBP1, PCLAF, PCMT1, PCMTD2, PCNT, PCNX4, PDCD2, PDCD6, PDIA6, PDLIM5, PDRG1, PDSS1, PDZK1, PEF1, PELI1, PEX11A, PEX2, PFKFB4, PGAM1, PGAM4, PGM3, PGRMC2, PHPT1, PIGB, PIGC, PIGM, PIGQ, PIGT, PIGY, PIK3CB, PIP4P1, PKM, PLCB1, PLCG2, PLD1, PLEKHA4, PLPP1, PLPP5, PLS3, PMF1, PMPCA, PNO1, PNPLA2, PNPLA6, POC1A, POGK, POLA1, POLA2, POLD1, POLE, POLE2, POLQ, POLR1E, POLR1H, POLR2J2, PPA1, PPARGC1A, PPFIBP2, PPIA, PPIAL4A, PPM1D, PPP1CC, PPP1R2, PPP2R2A, PPP2R3C, PPTC7, PRC1, PRICKLE4, PRIM1, PRKCI, PRMT1, PRMT3, PRPF19, PRRC1, PRRC2C, PRUNE1, PRXL2B, PSD4, PSMA1, PSMA4, PSMA6, PSMB4, PSMC4, PSMC6, PSMD10, PSMD14, PSMD4, PSMD7, PSMD8, PSME4, PSMG2, PSPH, PTBP3, PTEN, PTGES2, PTGES3, PTGR3, PTPMT1, PTPN12, PTTG1, PTTG1IP, PUDP, PUM1, PUM2, PUS3, PUSL1, QTRT1, R3HCC1, RAB11FIP2, RAB13, RAB17, RAB21, RAB22A, RAB29, RAB3GAP2, RAB4A, RAB5A, RAB5IF, RABAC1, RAD51AP1, RALY, RAN, RANBP1, RAP2A, RBBP5, RBBP7, RBIS, RBM12, RBM15, RBM34, RBM47, RBM4B, RBMX, RCN2, RDH10, RDH11, RDH16, RETREG3, RFC4, RGS5, RHBDD2, RHEB, RHOBTB3, RHPN2, RIC8B, RIOK2, RIOK3, RIPK1, RIPK4, RMI2, RNASEH2A, RNF103, RNF115, RNF128, RNF14, RNF26, RNFT1, RNFT2, RO60, RP2, RPL10A, RPL12, RPL15, RPL17, RPL19, RPL24, RPL27, RPL27A, RPL30, RPL31, RPL35A, RPL38, RPL39L, RPL41, RPL6, RPLP0, RPRD1A, RPRD1B, RPRD2, RPS11, RPS12, RPS13, RPS15A, RPS17, RPS2, RPS20, RPS21, RPS26, RPS27, RPS27A, RPS29, RPS3, RPS4X, RPS5, RPS6, RPS8, RPS9, RPSA, RPUSD4, RRAGD, RRAS2, RRM1, RRP15, RTCA, RTRAF, S1PR1, SAA4, SACK1D, SAE1, SCAF11, SCAMP3, SCAP, SCN9A, SCNM1, SDC2, SDCBP, SDE2, SDHAF2, SEC11A, SEC11C, SEC23B, SEC23IP, SEC31A, SELENOO, SEPHS1, SERP1, SERPINA10, SERPINB1, SERPINF2, SERPING1, SERTAD1, SESTD1, SET, SF3B4, SF3B6, SFN, SFXN4, SH3BGRL2, SHFL, SHOC2, SIDT2, SIL1, SIN3A, SIPA1, SKA1, SKIC3, SKP2, SLBP, SLC11A2, SLC1A4, SLC25A11, SLC25A18, SLC25A23, SLC25A28, SLC25A3, SLC25A38, SLC25A39, SLC25A43, SLC25A5, SLC2A8, SLC33A1, SLC35E1, SLC35E3, SLC35F5, SLC35H1, SLC36A4, SLC39A1, SLC39A3, SLC41A3, SLC43A1, SLC43A3, SLC44A1, SLC44A3, SLC50A1, SMARCA2, SMARCC1, SMARCE1, SMC3, SMIM11, SMS, SNRNP200, SNRNP40, SNRPB, SNRPC, SNRPF, SNRPG, SNU13, SNURF, SNX13, SNX2, SNX3, SOD2, SOWAHA, SPARCL1, SPATA2L, SPATS2, SPATS2L, SPDL1, SPIN4, SPRY2, SPTBN1, SQLE, SRP9, SRSF2, SS18L2, SSR1, SSR3, ST6GALNAC6, STAB1, STAM, STAMBP, STARD7, STAU2, STIL, STK38, STRBP, STRN3, STT3A, STT3B, STXBP3, SUMO2, SUMO3, SUN1, SUPT16H, SWAP70, SYMPK, SYNCRIP, SYPL1, SYTL4, TACC3, TAF2, TAF7, TAF9, TARBP1, TATDN1, TAX1BP1, TBC1D31, TBCE, TBL1X, TBL1XR1, TBL2, TCEA1, TCF12, TCF25, TEDC2, TENT5A, TFB1M, TFB2M, TFDP1, TFG, TFRC, THAP12, THEM6, THOC7, TIAL1, TIGD7, TIMELESS, TIPRL, TJP1, TK1, TLCD1, TLE2, TM9SF1, TM9SF2, TMC6, TMCO1, TMED10, TMED2, TMED5, TMED7, TMEM106C, TMEM120A, TMEM131, TMEM141, TMEM14C, TMEM160, TMEM209, TMEM219, TMEM222, TMEM237, TMEM263, TMEM47, TMEM53, TMEM63B, TMEM86B, TMEM8B, TMEM9, TMUB1, TMX2, TNFRSF1B, TOM1L1, TOMM20, TOMM40, TOMM40L, TOMM6, TOP2A, TOP2B, TOPBP1, TOR1AIP1, TOR1AIP2, TOR1B, TOR3A, TOX3, TPCN2, TPM1, TPX2, TRAM1, TRAPPC11, TRAPPC2L, TRAPPC6A, TRIAP1, TRIB1, TRIM24, TRIM28, TRIM47, TRIP13, TRMT13, TRMT5, TROAP, TRUB2, TSC22D1, TSEN15, TSLIG3A, TSN, TSNAX, TSPAN3, TSPAN33, TTC13, TTC38, TTF2, TTK, TUBA1B, TUBA3D, TUBB, TUBG1, TUFT1, TXNDC11, TXNDC5, TYMS, TYRO3, UBA3, UBA5, UBALD1, UBAP2, UBAP2L, UBE2A, UBE2C, UBE2H, UBE2T, UBXN2B, UCK2, UGT1A10, UGT1A6, UGT1A7, UGT2A3, UHRF1, UNC50, UPF1, UQCC2, UQCRH, UQCRHL, URI1, USF2, USP3, UTP6, VARS2, VAV2, VBP1, VDAC1, VIRMA, VMA12, VPS35, VPS45, VPS4B, VPS72, VPS9D1, VRK1, WAC, WAPL, WASHC5, WDFY1, WDR1, WDR12, WDR26, WDR45B, WDR83OS, WDSUB1, WRNIP1, XAB2, XBP1, XK, XPO1, XPO5, XPOT, XRCC5, YBX1, YEATS2, YEATS4, YME1L1, YPEL3, YPEL5, YWHAG, YWHAQ, ZBED5, ZBTB44, ZC2HC1C, ZC3H15, ZCCHC9, ZCWPW1, ZFAND1, ZFAND6, ZFYVE19, ZFYVE26, ZMYND19, ZNF12, ZNF140, ZNF18, ZNF217, ZNF25, ZNF256, ZNF277, ZNF512, ZNF524, ZNF679, ZNF746, ZNF875, ZNG1E, ZYG11B

Column: Table_1.XLSX-Supplementary_table_6-toNode
Caption: them, 265 interacted with and co-expressed 2.33 neighboring nodes on average (Figure 3C and **Supplementary Table 9**)  Human PPI network  Click here for additional data file
Genes (1144): AAMP, ABCB10, ABCC4, ABHD3, ABLIM3, ACACA, ACAD10, ACBD6, ACP1, ACP2, ACSF2, ACSM2A, ACTG1, ACTL6A, ACTR10, ACTR6, ADAM10, ADAR, ADGRL4, ADIPOR1, ADNP, ADPRHL1, ADSL, ADSS2, AFF4, AFG2B, AFG3L2, AGPAT5, AGR2, AHCTF1, AHCY, AIP, AKIRIN1, ALDOA, ALYREF, AMT, ANAPC5, ANKMY2, ANKRD33, ANO6, AOC3, AP3B1, AP3D1, AP3M1, AP3S1, APEX1, APIP, APP, ARAP1, ARF1, ARFGEF2, ARIH1, ARL2BP, ARL6IP4, ARL8B, ARMC10, ARPC1B, ARPC3, ARPC4, ARV1, ASF1A, ASH2L, ASL, ASPM, ASXL2, ATAD2, ATAD3A, ATG2A, ATG9A, ATL2, ATOH8, ATP1B1, ATP2C1, ATP5F1C, ATP5PB, ATP6AP2, ATP6V1A, ATRN, AURKA, AURKB, AVPI1, B3GALT6, B4GALT1, BARD1, BCAT1, BCCIP, BCL2L12, BID, BMI1, BOLA3, BRIX1, BSDC1, BTBD1, BTBD3, BTF3, BTF3L4, BUB1, BUB3, C11orf24, C12orf57, C17orf58, C1QBP, C1orf115, C1orf50, C2orf42, C5orf24, C6orf89, C7orf25, CAB39, CALCRL, CANX, CAPRIN1, CARS1, CASK, CAV1, CBX1, CBX3, CBX4, CCDC117, CCDC12, CCDC167, CCDC34, CCNA2, CCNB1, CCNB2, CCNC, CCND1, CCNF, CCT2, CCT6A, CCT8, CCZ1B, CD2AP, CD46, CD58, CD63, CD9, CDC123, CDC20, CDC23, CDC25B, CDC42SE1, CDC42SE2, CDC45, CDC50A, CDC5L, CDC7, CDCA3, CDCA5, CDH13, CDHR2, CDK4, CDK9, CDKN3, CDT1, CDV3, CENPA, CENPF, CENPN, CENPW, CEP350, CEP55, CERS4, CHAF1B, CHAMP1, CHD9, CHEK2, CHMP1A, CHMP1B, CHMP2A, CHMP2B, CHMP5, CHPF, CISH, CKAP2L, CKLF, CKS1B, CKS2, CLASP2, CLDN1, CLN3, CLTA, CMTR2, CNIH1, CNNM3, CNOT2, CNOT6, CNOT7, CNPPD1, CNPY3, CNST, COA6, COMMD10, COMMD2, COMT, COMTD1, COPA, COPB2, COPE, COPS6, COQ10B, COX20, CPE, CPNE3, CPOX, CPQ, CREBRF, CREBZF, CRIM1, CRK, CRY2, CSNK1D, CSNK2A1, CSRNP1, CSTF2, CTDSP2, CTNNAL1, CTSV, CTSZ, CWC27, CXCL2, CYGB, CYP27A1, CYP3A5, CYRIB, DARS2, DCAF5, DCAF7, DCAKD, DDOST, DDX1, DDX21, DDX28, DEK, DEPDC1B, DEPTOR, DERL1, DESI2, DHDH, DHFR, DHX29, DIAPH1, DLAT, DLD, DLGAP5, DLST, DMAC2, DNAJB11, DNAJB6, DNAJC17, DNAJC9, DNM1L, DOK4, DONSON, DPM1, DPY19L4, DR1, DSN1, DTL, DUS2, DUSP5, DUT, DVL3, DYM, DYNC1I2, DYNLL1, DYRK1A, E2F2, E2F5, ECT2, EEF1A1, EEF1B2, EEF1D, EEF1G, EFNB2, EFR3A, EFTUD2, EGLN1, EID2, EIF1, EIF2S1, EIF2S3, EIF3CL, EIF3F, EIF3H, EIF3L, EIF3M, EIF4A3, EIF4G2, EIF4H, ELF1, ELOC, ELOVL5, ELP3, EMC9, ENKD1, ENO1, ENOPH1, ENPP2, ENPP4, ENSA, ENY2, EP300, ERF, ERH, ERLEC1, ERO1B, ETV6, EXOSC1, F12, F5, F7, FAAP20, FABP1, FADD, FADS1, FAF2, FAM107B, FAM111A, FAM114A1, FAM216A, FAM217B, FAM222A, FAM32A, FAM3A, FAM3C, FAM76B, FAM89B, FANCE, FANCG, FANCI, FCSK, FEM1C, FEN1, FERMT2, FIRRM, FKBP1A, FMO5, FNTA, FOXM1, FOXRED1, FRG1, FRK, FSAF1, FTH1, FUBP3, FXR1, G3BP2, G6PD, GAA, GABARAPL1, GAPDH, GAS2L3, GAS6, GATAD2B, GCC1, GCNT3, GFOD2, GFPT1, GFRA2, GGCT, GINS4, GJA1, GJB1, GLRX3, GM2A, GMCL1, GMFB, GMPS, GNA13, GNG10, GNG12, GNL3, GNPAT, GNPTG, GOLIM4, GOLM2, GOLPH3, GOLT1B, GPAA1, GPBP1, GPHRA, GPHRB, GPSM2, GSKIP, GYG2, H2AC21, H2AC6, H2AZ1, H2BC12, H2BC5, H4C3, HACD3, HADHA, HADHB, HDAC6, HDHD2, HIF1A, HIVEP2, HJURP, HJV, HLTF, HMBS, HMGB2, HMGN1, HMGN4, HMMR, HNF4G, HNRNPA0, HNRNPA2B1, HNRNPA3, HNRNPAB, HNRNPH1, HNRNPH2, HNRNPK, HNRNPM, HNRNPR, HOOK1, HPRT1, HSBP1, HSP90AA1, HSPA14, HSPD1, HSPE1, IARS2, IDI1, IFIT3, IFT20, IFT74, IGBP1, IGF2BP3, IK, IL1R2, ILF2, ILF3, INTS2, IPO13, IPO5, IPO9, IREB2, IRF2BP2, IRF2BPL, ISCA1, ISOC2, ITGAV, ITGB1, ITGB1BP1, ITM2B, ITPKA, IVNS1ABP, IWS1, JAK1, JDP2, JKAMP, JMJD1C, JPT1, JTB, JUND, KANK2, KATNA1, KDELR2, KDELR3, KHDRBS1, KIAA0232, KIF11, KIF15, KIF1B, KIF20A, KIF20B, KIF3B, KIFC1, KLB, KLHDC4, KLHL12, KLHL20, KLHL21, KLHL36, KLHL9, KNTC1, KPNA2, KPNA3, KPNB1, KRT10, KRT8, L2HGDH, LACTB, LAGE3, LAMB2, LAMTOR2, LANCL1, LAPTM4B, LBR, LECT2, LEO1, LETMD1, LGR4, LITAF, LLPH, LMF2, LMNB2, LMNTD2, LRATD2, LRP11, LRP3, LRRC42, LRRC57, LSM12, LSM2, LTAP1, LTV1, LYPLA1, LYPLAL1, LYSET, LYSMD2, LYZ, MACROH2A1, MAD2L1BP, MAEA, MAL2, MAN1B1, MAP3K20, MAP4K4, MAPK1IP1L, MAPK6, MAPRE3, MAT2B, MATR3, MBD3, MCM2, MCM3, MCM5, MCM6, MCOLN1, MCRIP2, MDC1, ME2, MED16, MED30, MELK, MEP1A, MESP1, METAP1, MEX3C, MFF, MFN2, MGAT1, MGAT2, MGAT4B, MGLL, MGME1, MICB, MIF, MIF4GD, MITD1, MKRN2, MLH1, MORF4L1, MORF4L2, MPC2, MRPL18, MRPL2, MRPL24, MRPL33, MRPL45, MRPL50, MRPL9, MRPS10, MRPS21, MRPS23, MRPS27, MRPS35, MSH6, MSL3, MST1, MTCH1, MTDH, MTERF3, MTMR7, MTREX, MXD3, MYL5, MYL6B, MYO6, MZT1, NAA50, NABP2, NACA, NADK, NAGLU, NAMPT, NAV2, NCAPD2, NCAPG, NCKAP1, NCKAP5L, NCSTN, NDC80, NDUFA13, NDUFA5, NDUFAF6, NDUFB5, NDUFV2, NEB, NECTIN2, NEK2, NEK6, NFE2L1, NFE2L2, NFKBIA, NFU1, NFXL1, NGRN, NIF3L1, NIFK, NME1, NME1-NME2, NOA1, NOL11, NOL7, NOLC1, NOMO1, NOMO3, NOP14, NPTN, NRAS, NRCAM, NRP1, NSA2, NSUN6, NT5DC2, NUP107, NUP153, NUP160, NUP205, NUP37, NUP42, NUP54, NUP85, NUP93, NUSAP1, ODC1, OGT, OIP5, ONECUT1, OPN3, ORC3, ORMDL3, OSBPL9, OSGIN2, OTUD6B, OXA1L, OXER1, PABIR2, PABPC4, PACSIN1, PACSIN3, PAF1, PANK2, PAQR4, PAXIP1, PBK, PCBP1, PCLAF, PCMTD2, PCNT, PCNX4, PCSK9, PDCD2, PDCD2L, PDCD6, PDIA6, PDLIM5, PDSS1, PEF1, PELI1, PEX11A, PEX11B, PEX2, PFKFB4, PGAM1, PGAM4, PGM3, PGRMC2, PIGB, PIGC, PIGT, PIGY, PIK3CB, PIP4P1, PKM, PLCB1, PLCG2, PLD1, PLEKHA4, PLPP1, PLS1, PMPCA, PNO1, PNPLA2, PNPLA6, POC1A, POGK, POLA1, POLA2, POLD1, POLE2, POLQ, POLR2B, POLR2J2, PPA1, PPARGC1A, PPFIBP2, PPIA, PPIAL4A, PPM1D, PPP1CC, PPP1R2, PPP2R2A, PPP2R3C, PPP4C, PPTC7, PRC1, PRICKLE2, PRIM1, PRMT1, PRMT3, PRPF19, PRPSAP1, PRRC2A, PRRC2C, PRXL2B, PSMA1, PSMA4, PSMA6, PSMC4, PSMC6, PSMD10, PSMD14, PSMD2, PSMD7, PSMD8, PSME4, PSMG2, PSPH, PTBP3, PTGES2, PTGES3, PTGR3, PTPMT1, PTPN12, PTTG1, PTTG1IP, PUDP, PUM1, PUS3, PUSL1, QTRT1, R3HCC1, RAB11FIP2, RAB13, RAB21, RAB22A, RAB29, RAB4A, RAB5A, RAB5IF, RABAC1, RAD51AP1, RALY, RAN, RANBP1, RAP2A, RBBP5, RBBP7, RBIS, RBM12, RBM15, RBM23, RBM34, RBM47, RBM4B, RBMX, RCN2, RDH10, REEP5, RETREG3, RFC4, RGS5, RHBDD2, RHEB, RHPN2, RIOK3, RIPK1, RIPK4, RMI2, RNASEH2A, RNF103, RNF115, RNF14, RNF26, RNFT1, RNFT2, RO60, RP2, RPL10A, RPL12, RPL17, RPL19, RPL24, RPL27, RPL27A, RPL30, RPL31, RPL35A, RPL38, RPL39L, RPL41, RPL6, RPLP0, RPLP1, RPRD1A, RPRD1B, RPRD2, RPS11, RPS12, RPS13, RPS15A, RPS17, RPS2, RPS20, RPS21, RPS26, RPS27, RPS27A, RPS29, RPS3, RPS4X, RPS5, RPS6, RPS8, RPS9, RPSA, RPUSD4, RRAGD, RRAS2, RRBP1, RSAD1, RTCA, RTRAF, S1PR1, SACK1D, SAE1, SCAF11, SCN9A, SCNM1, SDCBP, SDE2, SDHAF2, SEC11C, SEC23B, SEC23IP, SEC31A, SELENOO, SELENOW, SEPHS1, SERP1, SERPINA10, SERPINB1, SERPINF2, SERTAD1, SESN2, SESTD1, SET, SF3B4, SF3B6, SFN, SFXN4, SH3BGRL2, SHFL, SHOC2, SIDT2, SIL1, SIN3A, SIPA1, SKA1, SKIC3, SKP2, SLBP, SLC11A2, SLC13A5, SLC1A4, SLC25A11, SLC25A18, SLC25A23, SLC25A3, SLC25A38, SLC25A39, SLC25A43, SLC25A5, SLC33A1, SLC35B1, SLC35E1, SLC35E3, SLC35F5, SLC35H1, SLC36A4, SLC38A2, SLC39A10, SLC39A3, SLC39A5, SLC43A1, SLC43A3, SLC44A1, SLC44A3, SLC50A1, SMARCA2, SMC3, SMIM11, SMS, SMUG1, SNRNP200, SNRNP40, SNRPB, SNRPG, SNRPN, SNU13, SNURF, SNX13, SNX2, SNX3, SOWAHA, SPATA13, SPATA2L, SPATS2, SPATS2L, SPDL1, SPIN4, SPRY2, SPTBN1, SRP9, SS18L2, SSR1, SSR3, ST6GALNAC6, STAB1, STAM, STAMBP, STARD7, STAU2, STC2, STIL, STRBP, STRN3, STT3A, STT3B, STXBP3, SUMO2, SUMO3, SUN1, SUPT16H, SYMPK, SYNCRIP, SYPL1, SYTL4, TACC3, TADA1, TAF2, TAF7, TAF9, TATDN1, TAX1BP1, TBC1D31, TBCE, TBL1XR1, TBL2, TCEA1, TCF12, TCF25, TCP1, TEDC2, TENT2, TENT5A, TFB1M, TFB2M, TFDP1, TFG, TFRC, TGFBR2, THAP12, THEM6, THOC7, TIAL1, TIMELESS, TIMM8B, TIPRL, TJP1, TK1, TLCD1, TM9SF1, TM9SF2, TMC6, TMCO1, TMED10, TMED2, TMED5, TMED7, TMEM106C, TMEM107, TMEM120A, TMEM131, TMEM14C, TMEM209, TMEM222, TMEM237, TMEM53, TMEM63B, TMEM86B, TMX2, TOM1L1, TOMM20, TOMM40, TOMM40L, TOP2A, TOP2B, TOPBP1, TOR1AIP1, TOR1AIP2, TOR1B, TOX3, TPM1, TPX2, TRAM1, TRAPPC11, TRAPPC2L, TRAPPC6A, TRIAP1, TRIM28, TRIP13, TRMT13, TRMT5, TROAP, TSC22D1, TSEN15, TSLIG3A, TSN, TSNAX, TSPAN3, TSPAN33, TTC38, TTF2, TTK, TUBA1B, TUBB, TUBG1, TXNDC11, TXNDC5, TXNRD1, TYMS, TYRO3, UBA3, UBA5, UBA7, UBALD1, UBAP2, UBE2A, UBE2C, UBE2H, UBE2T, UBXN2B, UCK2, UFC1, UGGT1, UGT1A10, UGT1A6, UGT1A9, UHRF1, UNC50, UPF1, UQCC2, UQCRH, UQCRHL, URI1, USF2, UTP6, VAMP8, VARS2, VAV2, VBP1, VDAC1, VIRMA, VMA12, VPS35, VPS45, VPS4B, VPS9D1, VRK1, WAC, WAPL, WASHC5, WDR1, WDR12, WDR26, WDR45B, WDR83OS, WDSUB1, WRNIP1, XAB2, XBP1, XK, XPO1, XPO5, XPOT, XRCC5, YBX1, YEATS2, YEATS4, YME1L1, YPEL3, YWHAG, YWHAQ, ZBTB44, ZC2HC1C, ZC3H15, ZCCHC9, ZCWPW1, ZFAND1, ZFAND6, ZFP36L2, ZFYVE19, ZMPSTE24, ZMYND19, ZNF12, ZNF140, ZNF18, ZNF217, ZNF25, ZNF277, ZNF512, ZNF524, ZNF679, ZNF746, ZNF791, ZNF875, ZNG1E
